Paper: PMC5517040 (part 14 of 40)
Gene lists read by software from the paper's tables and supplementary files (Rummagene). Names were converted to human gene symbols, whatever the organism studied; row order is not kept.

Column: pcbi.1005633.s010.xlsx-Table_S8-Unnamed_465
Caption: stage IIIB LUAD in TCGA (Table 1), with 10 sDNBs identified by our method (**S8 Table**)  The genes of sDNB of every sample in stage IIIB for LUAD.(XLSX)  Click here for additional data file
Genes (10): LCE3D, KDELR3, HOXB7, CCDC185, CHRNA5, EPCAM, RBL1, S100P, NKX2-5, TDRD5

Column: pcbi.1005633.s010.xlsx-Table_S8-Unnamed_466
Caption: stage IIIB LUAD in TCGA (Table 1), with 10 sDNBs identified by our method (**S8 Table**)  The genes of sDNB of every sample in stage IIIB for LUAD.(XLSX)  Click here for additional data file
Genes (7): LRFN3, PABPC1, TMEM278, LMAN1, TMEM150A, DLG3, ARHGAP22

Column: pcbi.1005633.s010.xlsx-Table_S8-Unnamed_467
Caption: stage IIIB LUAD in TCGA (Table 1), with 10 sDNBs identified by our method (**S8 Table**)  The genes of sDNB of every sample in stage IIIB for LUAD.(XLSX)  Click here for additional data file
Genes (10): ISM2, H2BC5, ZYG11A, CYP27B1, SERBP1, RIMS2, TYW3, PPAT, SLC2A1, SRPX2

Column: pcbi.1005633.s010.xlsx-Table_S8-Unnamed_468
Caption: stage IIIB LUAD in TCGA (Table 1), with 10 sDNBs identified by our method (**S8 Table**)  The genes of sDNB of every sample in stage IIIB for LUAD.(XLSX)  Click here for additional data file
Genes (8): KRTCAP2, GALNT7, IQGAP3, GRID2IP, FRRS1, ENTPD7, ZNF479, RAP1GAP

Column: pcbi.1005633.s010.xlsx-Table_S8-Unnamed_469
Caption: stage IIIB LUAD in TCGA (Table 1), with 10 sDNBs identified by our method (**S8 Table**)  The genes of sDNB of every sample in stage IIIB for LUAD.(XLSX)  Click here for additional data file
Genes (9): CELF4, FAF2, MT1E, MCCC2, BRSK2, EEF1A2, CDCA2, XAGE1B, PSAT1

Column: pcbi.1005633.s010.xlsx-Table_S8-Unnamed_470
Caption: stage IIIB LUAD in TCGA (Table 1), with 10 sDNBs identified by our method (**S8 Table**)  The genes of sDNB of every sample in stage IIIB for LUAD.(XLSX)  Click here for additional data file
Genes (9): FZD9, NELFA, PRR11, TAGLN3, TSLIG3B, MYCN, CRYBA2, NRIP1, BCL2L10

Column: pcbi.1005633.s010.xlsx-Table_S8-Unnamed_471
Caption: stage IIIB LUAD in TCGA (Table 1), with 10 sDNBs identified by our method (**S8 Table**)  The genes of sDNB of every sample in stage IIIB for LUAD.(XLSX)  Click here for additional data file
Genes (8): BCL2L10, PERM1, XYLB, GTF2IRD1, CRYGN, ARL14, INAVA, ATP1A3

Column: pcbi.1005633.s010.xlsx-Table_S8-Unnamed_472
Caption: stage IIIB LUAD in TCGA (Table 1), with 10 sDNBs identified by our method (**S8 Table**)  The genes of sDNB of every sample in stage IIIB for LUAD.(XLSX)  Click here for additional data file
Genes (9): DNAJB5, MTA1, HYAL3, KCNV1, SHOX2, SALL3, TAC4, TMTC4, LRIF1

Column: pcbi.1005633.s010.xlsx-Table_S8-Unnamed_473
Caption: stage IIIB LUAD in TCGA (Table 1), with 10 sDNBs identified by our method (**S8 Table**)  The genes of sDNB of every sample in stage IIIB for LUAD.(XLSX)  Click here for additional data file
Genes (9): EDRF1, NDC80, SHOC1, PABIR2, KCNK1, EPHX4, MRPS30, RAB25, MACO1

Column: pcbi.1005633.s010.xlsx-Table_S8-Unnamed_474
Caption: stage IIIB LUAD in TCGA (Table 1), with 10 sDNBs identified by our method (**S8 Table**)  The genes of sDNB of every sample in stage IIIB for LUAD.(XLSX)  Click here for additional data file
Genes (8): SLC39A11, PAXIP1, CCNI2, STX1A, NBPF4, PYCR1, TUFM, YIF1B

Column: pcbi.1005633.s010.xlsx-Table_S8-Unnamed_475
Caption: stage IIIB LUAD in TCGA (Table 1), with 10 sDNBs identified by our method (**S8 Table**)  The genes of sDNB of every sample in stage IIIB for LUAD.(XLSX)  Click here for additional data file
Genes (10): CABYR, HSPD1, TMEM185A, TAF1A, SBSN, ATIC, GAGE10, GPHRA, PITPNC1, UBA5

Column: pcbi.1005633.s010.xlsx-Table_S8-Unnamed_476
Caption: stage IIIB LUAD in TCGA (Table 1), with 10 sDNBs identified by our method (**S8 Table**)  The genes of sDNB of every sample in stage IIIB for LUAD.(XLSX)  Click here for additional data file
Genes (10): ISX, CLDN2, ZCCHC4, PIGT, TUBB3, DECR2, SGK2, FAM184B, ZIC5, S100A16

Column: pcbi.1005633.s010.xlsx-Table_S8-Unnamed_477
Caption: stage IIIB LUAD in TCGA (Table 1), with 10 sDNBs identified by our method (**S8 Table**)  The genes of sDNB of every sample in stage IIIB for LUAD.(XLSX)  Click here for additional data file
Genes (7): SERPINA4, PIMREG, CHGB, ALKBH6, CFL1, CEACAM1, FNDC3A

Column: pcbi.1005633.s010.xlsx-Table_S8-Unnamed_478
Caption: stage IIIB LUAD in TCGA (Table 1), with 10 sDNBs identified by our method (**S8 Table**)  The genes of sDNB of every sample in stage IIIB for LUAD.(XLSX)  Click here for additional data file
Genes (7): NXPH1, SAPCD2, EIF3E, ZNF107, CCT3, PIWIL1, GUCY2D

Column: pcbi.1005633.s010.xlsx-Table_S8-Unnamed_479
Caption: stage IIIB LUAD in TCGA (Table 1), with 10 sDNBs identified by our method (**S8 Table**)  The genes of sDNB of every sample in stage IIIB for LUAD.(XLSX)  Click here for additional data file
Genes (9): MAK16, STK31, CRISP3, MRPL24, GREM1, YWHAG, TOPBP1, GPC2, FSTL4

Column: pcbi.1005633.s010.xlsx-Table_S8-Unnamed_480
Caption: stage IIIB LUAD in TCGA (Table 1), with 10 sDNBs identified by our method (**S8 Table**)  The genes of sDNB of every sample in stage IIIB for LUAD.(XLSX)  Click here for additional data file
Genes (10): STAU2, POLR1A, HIBADH, MFSD2B, CEP55, PGAM2, PCP4L1, PIGG, C2CD4A, GALNT6

Column: pcbi.1005633.s010.xlsx-Table_S8-Unnamed_481
Caption: stage IIIB LUAD in TCGA (Table 1), with 10 sDNBs identified by our method (**S8 Table**)  The genes of sDNB of every sample in stage IIIB for LUAD.(XLSX)  Click here for additional data file
Genes (8): WDR3, DHX15, RAB6B, SPINK13, POLR3E, COL11A1, CCNE2, PCSK1

Column: pcbi.1005633.s010.xlsx-Table_S8-Unnamed_482
Caption: stage IIIB LUAD in TCGA (Table 1), with 10 sDNBs identified by our method (**S8 Table**)  The genes of sDNB of every sample in stage IIIB for LUAD.(XLSX)  Click here for additional data file
Genes (10): LAD1, C1QTNF12, UFSP1, LSR, IMPDH2, LY6K, TARBP1, AKR1C2, NRK, MSI1

Column: pcbi.1005633.s010.xlsx-Table_S8-Unnamed_483
Caption: stage IIIB LUAD in TCGA (Table 1), with 10 sDNBs identified by our method (**S8 Table**)  The genes of sDNB of every sample in stage IIIB for LUAD.(XLSX)  Click here for additional data file
Genes (10): NXPH1, TPX2, CHRAC1, BEAN1, VARS2, QPCT, DCAF12L2, BRI3BP, NET1, AFG2B

Column: pcbi.1005633.s010.xlsx-Table_S8-Unnamed_484
Caption: stage IIIB LUAD in TCGA (Table 1), with 10 sDNBs identified by our method (**S8 Table**)  The genes of sDNB of every sample in stage IIIB for LUAD.(XLSX)  Click here for additional data file
Genes (9): MYL6B, SGO2, SPP1, ZNF146, ICA1, COPA, SSB, SUMF1, INSYN2A

Column: pcbi.1005633.s010.xlsx-Table_S8-Unnamed_485
Caption: stage IIIB LUAD in TCGA (Table 1), with 10 sDNBs identified by our method (**S8 Table**)  The genes of sDNB of every sample in stage IIIB for LUAD.(XLSX)  Click here for additional data file
Genes (10): MMP17, HSP90AB1, LAD1, EIF2AK4, RPL3, MYADML2, PPP1R3B, KNL1, VPS72, TBC1D3B

Column: pcbi.1005633.s010.xlsx-Table_S8-Unnamed_486
Caption: stage IIIB LUAD in TCGA (Table 1), with 10 sDNBs identified by our method (**S8 Table**)  The genes of sDNB of every sample in stage IIIB for LUAD.(XLSX)  Click here for additional data file
Genes (9): GAS2, RBM28, CIB4, MT1X, CCDC198, AKR1C3, TESMIN, TCP11L1, POMGNT1

Column: pcbi.1005633.s010.xlsx-Table_S8-Unnamed_487
Caption: stage IIIB LUAD in TCGA (Table 1), with 10 sDNBs identified by our method (**S8 Table**)  The genes of sDNB of every sample in stage IIIB for LUAD.(XLSX)  Click here for additional data file
Genes (10): WDR75, TFDP1, ADAMTS20, EFNA4, TPTE2, AGO2, ZNF138, PFKP, CYP4F11, NFYA

Column: pcbi.1005633.s010.xlsx-Table_S8-Unnamed_488
Caption: stage IIIB LUAD in TCGA (Table 1), with 10 sDNBs identified by our method (**S8 Table**)  The genes of sDNB of every sample in stage IIIB for LUAD.(XLSX)  Click here for additional data file
Genes (9): NDC80, RAB13, TMEM184A, SLC7A10, GNL3, RPAP2, HORMAD1, CELF5, UBE2C

Column: pcbi.1005633.s010.xlsx-Table_S8-Unnamed_489
Caption: stage IIIB LUAD in TCGA (Table 1), with 10 sDNBs identified by our method (**S8 Table**)  The genes of sDNB of every sample in stage IIIB for LUAD.(XLSX)  Click here for additional data file
Genes (9): H2AC17, ZNF692, ERCC6L, LRRC59, KCNT1, OSBPL2, HKDC1, PIWIL1, IL15RA

Column: pcbi.1005633.s010.xlsx-Table_S8-Unnamed_490
Caption: stage IIIB LUAD in TCGA (Table 1), with 10 sDNBs identified by our method (**S8 Table**)  The genes of sDNB of every sample in stage IIIB for LUAD.(XLSX)  Click here for additional data file
Genes (10): UGT1A4, ZNF747, TMED7-TICAM2, EIF2B1, ZNF623, EPHA10, CAMK2B, CDCP1, NEK2, PPIC

Column: pcbi.1005633.s010.xlsx-Table_S8-Unnamed_491
Caption: stage IIIB LUAD in TCGA (Table 1), with 10 sDNBs identified by our method (**S8 Table**)  The genes of sDNB of every sample in stage IIIB for LUAD.(XLSX)  Click here for additional data file
Genes (10): NDUFAF6, C17orf100, PNLIPRP3, NOX1, ACP7, COPA, AGPAT2, IYD, SCN5A, RASL10B

Column: pcbi.1005633.s010.xlsx-Table_S8-Unnamed_492
Caption: stage IIIB LUAD in TCGA (Table 1), with 10 sDNBs identified by our method (**S8 Table**)  The genes of sDNB of every sample in stage IIIB for LUAD.(XLSX)  Click here for additional data file
Genes (9): H3C4, ZNF793, MTAP, FHIT, SPC25, MLNR, COMTD1, ANLN, GPT2

Column: pcbi.1005633.s010.xlsx-Table_S8-Unnamed_493
Caption: stage IIIB LUAD in TCGA (Table 1), with 10 sDNBs identified by our method (**S8 Table**)  The genes of sDNB of every sample in stage IIIB for LUAD.(XLSX)  Click here for additional data file
Genes (9): PARP16, NFE2L3, CHMP4C, R3HDM1, CAMKMT, MUC20, TAFA3, COL7A1, SYT1

Column: pcbi.1005633.s010.xlsx-Table_S8-Unnamed_494
Caption: stage IIIB LUAD in TCGA (Table 1), with 10 sDNBs identified by our method (**S8 Table**)  The genes of sDNB of every sample in stage IIIB for LUAD.(XLSX)  Click here for additional data file
Genes (9): MIS18A, NDC1, SLC16A14, AKR1B15, HOXA11, COX15, KY, MEAK7, TFF2

Column: pcbi.1005633.s010.xlsx-Table_S8-Unnamed_495
Caption: stage IIIB LUAD in TCGA (Table 1), with 10 sDNBs identified by our method (**S8 Table**)  The genes of sDNB of every sample in stage IIIB for LUAD.(XLSX)  Click here for additional data file
Genes (8): GALNTL6, B4GALT1, XDH, CDH3, LYAR, HORMAD1, VSX1, MYO19

Column: pcbi.1005633.s010.xlsx-Table_S8-Unnamed_496
Caption: stage IIIB LUAD in TCGA (Table 1), with 10 sDNBs identified by our method (**S8 Table**)  The genes of sDNB of every sample in stage IIIB for LUAD.(XLSX)  Click here for additional data file
Genes (8): DDX21, MICALL2, ITPKA, DCST2, DUSP4, PPM1G, RECQL4, INTS7

Column: pcbi.1005633.s010.xlsx-Table_S8-Unnamed_497
Caption: stage IIIB LUAD in TCGA (Table 1), with 10 sDNBs identified by our method (**S8 Table**)  The genes of sDNB of every sample in stage IIIB for LUAD.(XLSX)  Click here for additional data file
Genes (9): ZNF7, NNT, PA2G4, EFNA3, NOL11, ONECUT2, TMEM54, ALDOC, MESD

Column: pcbi.1005633.s010.xlsx-Table_S8-Unnamed_498
Caption: stage IIIB LUAD in TCGA (Table 1), with 10 sDNBs identified by our method (**S8 Table**)  The genes of sDNB of every sample in stage IIIB for LUAD.(XLSX)  Click here for additional data file
Genes (8): YIPF3, HTR2B, CGB5, ERCC6L, LRRC15, TRAF4, DCST1, DHX15

Column: pcbi.1005633.s010.xlsx-Table_S8-Unnamed_499
Caption: stage IIIB LUAD in TCGA (Table 1), with 10 sDNBs identified by our method (**S8 Table**)  The genes of sDNB of every sample in stage IIIB for LUAD.(XLSX)  Click here for additional data file
Genes (9): COCH, SLC17A1, BEAN1, SELENOI, ERAL1, RANBP1, DSP, LRFN4, FOXD1

Column: pcbi.1005633.s010.xlsx-Table_S8-Unnamed_500
Caption: stage IIIB LUAD in TCGA (Table 1), with 10 sDNBs identified by our method (**S8 Table**)  The genes of sDNB of every sample in stage IIIB for LUAD.(XLSX)  Click here for additional data file
Genes (9): PRSS3, TBC1D3, BRCA1, SORD, KRT16, MARCKSL1, FGL1, TRPM5, PRMT3

Column: pcbi.1005633.s010.xlsx-Table_S8-Unnamed_501
Caption: stage IIIB LUAD in TCGA (Table 1), with 10 sDNBs identified by our method (**S8 Table**)  The genes of sDNB of every sample in stage IIIB for LUAD.(XLSX)  Click here for additional data file
Genes (8): FST, ZSCAN25, GTF2E2, SLF1, CBY2, TTC13, CBX2, MGAT4B

Column: pcbi.1005633.s010.xlsx-Table_S8-Unnamed_502
Caption: stage IIIB LUAD in TCGA (Table 1), with 10 sDNBs identified by our method (**S8 Table**)  The genes of sDNB of every sample in stage IIIB for LUAD.(XLSX)  Click here for additional data file
Genes (8): NMB, LRG1, NOA1, IGFBPL1, CP, PCDHB5, MARVELD3, SLC34A3

Column: pcbi.1005633.s010.xlsx-Table_S8-Unnamed_503
Caption: stage IIIB LUAD in TCGA (Table 1), with 10 sDNBs identified by our method (**S8 Table**)  The genes of sDNB of every sample in stage IIIB for LUAD.(XLSX)  Click here for additional data file
Genes (9): NEUROD1, AMMECR1, NMU, POU1F1, CHD1L, GINS1, ZFP69, MEX3A, NEMP2

Column: pcbi.1005633.s010.xlsx-Table_S8-Unnamed_504
Caption: stage IIIB LUAD in TCGA (Table 1), with 10 sDNBs identified by our method (**S8 Table**)  The genes of sDNB of every sample in stage IIIB for LUAD.(XLSX)  Click here for additional data file
Genes (8): DNAH14, E2F8, ATP10B, SLC30A7, GGCX, PLEC, MCM8, RNFT2

Column: pcbi.1005633.s010.xlsx-Table_S8-Unnamed_505
Caption: stage IIIB LUAD in TCGA (Table 1), with 10 sDNBs identified by our method (**S8 Table**)  The genes of sDNB of every sample in stage IIIB for LUAD.(XLSX)  Click here for additional data file
Genes (9): TRIM9, ZSCAN12, EFNA3, B4GALT2, BCCIP, CHML, SKP2, UBE2H, H3-3A

Column: pcbi.1005633.s010.xlsx-Table_S8-Unnamed_506
Caption: stage IIIB LUAD in TCGA (Table 1), with 10 sDNBs identified by our method (**S8 Table**)  The genes of sDNB of every sample in stage IIIB for LUAD.(XLSX)  Click here for additional data file
Genes (10): INAVA, EXO1, FGF21, GOT1, BRDT, BEST3, TCN1, SNRPD1, MRPS24, CSTL1

Column: pcbi.1005633.s010.xlsx-Table_S8-Unnamed_507
Caption: stage IIIB LUAD in TCGA (Table 1), with 10 sDNBs identified by our method (**S8 Table**)  The genes of sDNB of every sample in stage IIIB for LUAD.(XLSX)  Click here for additional data file
Genes (10): HMGA2, FARSB, RAB22A, SERHL2, SLC15A1, NAXD, TEDC2, SATB2, CABP7, KCNMB3

Column: pcbi.1005633.s010.xlsx-Table_S8-Unnamed_508
Caption: stage IIIB LUAD in TCGA (Table 1), with 10 sDNBs identified by our method (**S8 Table**)  The genes of sDNB of every sample in stage IIIB for LUAD.(XLSX)  Click here for additional data file
Genes (8): ALDH5A1, NOL3, GNG4, CCNB1, PIGN, ASB4, SLC7A9, XRCC2

Column: pcbi.1005633.s010.xlsx-Table_S8-Unnamed_509
Caption: stage IIIB LUAD in TCGA (Table 1), with 10 sDNBs identified by our method (**S8 Table**)  The genes of sDNB of every sample in stage IIIB for LUAD.(XLSX)  Click here for additional data file
Genes (8): RFLNA, ENO2, NUDT9, AVPR1B, FOXM1, RHBDL2, NKX2-3, SLC16A3

Column: pcbi.1005633.s010.xlsx-Table_S8-Unnamed_510
Caption: stage IIIB LUAD in TCGA (Table 1), with 10 sDNBs identified by our method (**S8 Table**)  The genes of sDNB of every sample in stage IIIB for LUAD.(XLSX)  Click here for additional data file
Genes (9): WDR12, SRPK3, TMED6, NKAIN1, WDHD1, GRIK2, NAA15, MEGF11, SPP1

Column: pcbi.1005633.s010.xlsx-Table_S8-Unnamed_511
Caption: stage IIIB LUAD in TCGA (Table 1), with 10 sDNBs identified by our method (**S8 Table**)  The genes of sDNB of every sample in stage IIIB for LUAD.(XLSX)  Click here for additional data file
Genes (10): BDNF, CENPW, TPTE2, LPIN2, PHLDA2, FAP, KIF23, MTHFD1L, GLS2, GARIN5A

Column: pcbi.1005633.s010.xlsx-Table_S8-Unnamed_512
Caption: stage IIIB LUAD in TCGA (Table 1), with 10 sDNBs identified by our method (**S8 Table**)  The genes of sDNB of every sample in stage IIIB for LUAD.(XLSX)  Click here for additional data file
Genes (8): COL22A1, AGA, ABHD17C, LRP8, LTBR, DCAF13, OR10Q1, NKX2-2

Column: pcbi.1005633.s010.xlsx-Table_S8-Unnamed_513
Caption: stage IIIB LUAD in TCGA (Table 1), with 10 sDNBs identified by our method (**S8 Table**)  The genes of sDNB of every sample in stage IIIB for LUAD.(XLSX)  Click here for additional data file
Genes (8): FBXO32, IGFBPL1, NPEPPS, DSN1, CYSRT1, AKR1C4, APOBEC2, HOXC6

Column: pcbi.1005633.s010.xlsx-Table_S8-Unnamed_514
Caption: stage IIIB LUAD in TCGA (Table 1), with 10 sDNBs identified by our method (**S8 Table**)  The genes of sDNB of every sample in stage IIIB for LUAD.(XLSX)  Click here for additional data file
Genes (9): TEX15, CNOT11, FGD1, ZNF750, KCNQ5, ZNF26, SPATS2, GCSH, FAM131C

Column: pcbi.1005633.s010.xlsx-Table_S8-Unnamed_515
Caption: stage IIIB LUAD in TCGA (Table 1), with 10 sDNBs identified by our method (**S8 Table**)  The genes of sDNB of every sample in stage IIIB for LUAD.(XLSX)  Click here for additional data file
Genes (9): POLG2, WFDC5, PRSS53, CXCL17, CYP3A4, CBLC, SMS, WDR75, ENTR1

Column: pcbi.1005633.s010.xlsx-Table_S8-Unnamed_516
Caption: stage IIIB LUAD in TCGA (Table 1), with 10 sDNBs identified by our method (**S8 Table**)  The genes of sDNB of every sample in stage IIIB for LUAD.(XLSX)  Click here for additional data file
Genes (9): TROAP, PCGF3, OVOL1, AMACR, DAP3, NAT16, YBX3, UHRF1, AMMECR1L

Column: pcbi.1005633.s010.xlsx-Table_S8-Unnamed_517
Caption: stage IIIB LUAD in TCGA (Table 1), with 10 sDNBs identified by our method (**S8 Table**)  The genes of sDNB of every sample in stage IIIB for LUAD.(XLSX)  Click here for additional data file
Genes (10): E2F7, GMPS, BSPRY, KIF20B, KLHL12, CLEC2L, ZNF695, NRCAM, LTBR, PTGR1

Column: pcbi.1005633.s010.xlsx-Table_S8-Unnamed_518
Caption: stage IIIB LUAD in TCGA (Table 1), with 10 sDNBs identified by our method (**S8 Table**)  The genes of sDNB of every sample in stage IIIB for LUAD.(XLSX)  Click here for additional data file
Genes (10): SNX32, AKR1B10, MAPK8IP2, MYPN, YWHAG, ZNF346, DNAJC12, GPR83, VWA2, S100A16

Column: pcbi.1005633.s010.xlsx-Table_S8-Unnamed_519
Caption: stage IIIB LUAD in TCGA (Table 1), with 10 sDNBs identified by our method (**S8 Table**)  The genes of sDNB of every sample in stage IIIB for LUAD.(XLSX)  Click here for additional data file
Genes (9): H2BC12, PPFIA4, TRIM6, ACBD6, BMP3, IL36R, SPRED3, KIF26B, FUT6

Column: pcbi.1005633.s010.xlsx-Table_S8-Unnamed_520
Caption: stage IIIB LUAD in TCGA (Table 1), with 10 sDNBs identified by our method (**S8 Table**)  The genes of sDNB of every sample in stage IIIB for LUAD.(XLSX)  Click here for additional data file
Genes (7): DSP, H6PD, DCAF12, PCLAF, SULT1E1, TCEA1, TOP2A

Column: pcbi.1005633.s010.xlsx-Table_S8-Unnamed_521
Caption: stage IIIB LUAD in TCGA (Table 1), with 10 sDNBs identified by our method (**S8 Table**)  The genes of sDNB of every sample in stage IIIB for LUAD.(XLSX)  Click here for additional data file
Genes (9): CYP2E1, CENPI, CGREF1, HOXA11, TRAP1, DERA, ZIC1, UBE2V1, SLC25A37

Column: pcbi.1005633.s010.xlsx-Table_S8-Unnamed_522
Caption: stage IIIB LUAD in TCGA (Table 1), with 10 sDNBs identified by our method (**S8 Table**)  The genes of sDNB of every sample in stage IIIB for LUAD.(XLSX)  Click here for additional data file
Genes (9): CENPE, CABLES2, TAF7L, PSG5, SCN8A, CYP24A1, MTFR1, UBE2C, H2BC13

Column: pcbi.1005633.s010.xlsx-Table_S8-Unnamed_523
Caption: stage IIIB LUAD in TCGA (Table 1), with 10 sDNBs identified by our method (**S8 Table**)  The genes of sDNB of every sample in stage IIIB for LUAD.(XLSX)  Click here for additional data file
Genes (10): CHST15, BEND3, COMP, COPB1, CHID1, LARP6, CACNA1E, PABPC1, ILF2, NR0B1

Column: pcbi.1005633.s010.xlsx-Table_S8-Unnamed_524
Caption: stage IIIB LUAD in TCGA (Table 1), with 10 sDNBs identified by our method (**S8 Table**)  The genes of sDNB of every sample in stage IIIB for LUAD.(XLSX)  Click here for additional data file
Genes (9): SETDB1, EIF2AK1, PBLD, PDIA3, TEDC2, RPL39L, CCDC150, ATAD5, ZMIZ2

Column: pcbi.1005633.s010.xlsx-Table_S8-Unnamed_525
Caption: stage IIIB LUAD in TCGA (Table 1), with 10 sDNBs identified by our method (**S8 Table**)  The genes of sDNB of every sample in stage IIIB for LUAD.(XLSX)  Click here for additional data file
Genes (8): TMX3, ZIC2, FBXO32, C9orf40, IGFBP3, MCCC2, URI1, NUDT3

Column: pcbi.1005633.s010.xlsx-Table_S8-Unnamed_526
Caption: stage IIIB LUAD in TCGA (Table 1), with 10 sDNBs identified by our method (**S8 Table**)  The genes of sDNB of every sample in stage IIIB for LUAD.(XLSX)  Click here for additional data file
Genes (9): LYSMD1, HKDC1, NFS1, PTPRZ1, TM4SF5, FANCA, ARSH, TMEM145, ZNF185

Column: pcbi.1005633.s010.xlsx-Table_S8-Unnamed_527
Caption: stage IIIB LUAD in TCGA (Table 1), with 10 sDNBs identified by our method (**S8 Table**)  The genes of sDNB of every sample in stage IIIB for LUAD.(XLSX)  Click here for additional data file
Genes (10): ANP32A, MAGEA3, MXRA5, MNX1, KRT7, PANX2, HNRNPK, C1orf74, TIMCC, CDH7

Column: pcbi.1005633.s010.xlsx-Table_S8-Unnamed_528
Caption: stage IIIB LUAD in TCGA (Table 1), with 10 sDNBs identified by our method (**S8 Table**)  The genes of sDNB of every sample in stage IIIB for LUAD.(XLSX)  Click here for additional data file
Genes (10): ATIC, HAL, PLEKHN1, APOBEC1, ETNPPL, LPGAT1, IQGAP3, SUN3, LDLRAD3, TM2D2

Column: pcbi.1005633.s010.xlsx-Table_S8-Unnamed_529
Caption: stage IIIB LUAD in TCGA (Table 1), with 10 sDNBs identified by our method (**S8 Table**)  The genes of sDNB of every sample in stage IIIB for LUAD.(XLSX)  Click here for additional data file
Genes (10): COL25A1, MTCP1, ENC1, RUMY1, ESPL1, ONECUT2, AIMP2, CATSPERQ, S100A16, HAUS7

Column: pcbi.1005633.s010.xlsx-Table_S8-Unnamed_530
Caption: stage IIIB LUAD in TCGA (Table 1), with 10 sDNBs identified by our method (**S8 Table**)  The genes of sDNB of every sample in stage IIIB for LUAD.(XLSX)  Click here for additional data file
Genes (9): HNF4G, FH, FOXD3, SEC23A, CARMIL3, H2AC16, TTLL12, CDKN2A, ZNF695

Column: pcbi.1005633.s010.xlsx-Table_S8-Unnamed_531
Caption: stage IIIB LUAD in TCGA (Table 1), with 10 sDNBs identified by our method (**S8 Table**)  The genes of sDNB of every sample in stage IIIB for LUAD.(XLSX)  Click here for additional data file
Genes (10): PAEP, EN2, FETUB, HNRNPK, CADPS, HORMAD1, CAMK2N2, NOL10, SYT7, SPRR3

Column: pcbi.1005633.s010.xlsx-Table_S8-Unnamed_532
Caption: stage IIIB LUAD in TCGA (Table 1), with 10 sDNBs identified by our method (**S8 Table**)  The genes of sDNB of every sample in stage IIIB for LUAD.(XLSX)  Click here for additional data file
Genes (10): CPSF6, PYY, CDH17, UFL1, SH2D5, ZNF695, NOL10, ARPC5L, PIPOX, DDX53

Column: pcbi.1005633.s010.xlsx-Table_S8-Unnamed_533
Caption: stage IIIB LUAD in TCGA (Table 1), with 10 sDNBs identified by our method (**S8 Table**)  The genes of sDNB of every sample in stage IIIB for LUAD.(XLSX)  Click here for additional data file
Genes (10): PRKCG, STAMBPL1, RXYLT1, IMPDH2, C6orf141, EME1, SRD5A1, SRPX2, TM4SF5, POLQ

Column: pcbi.1005633.s010.xlsx-Table_S8-Unnamed_534
Caption: stage IIIB LUAD in TCGA (Table 1), with 10 sDNBs identified by our method (**S8 Table**)  The genes of sDNB of every sample in stage IIIB for LUAD.(XLSX)  Click here for additional data file
Genes (8): POLR1C, TRAIP, ATP11A, NOL11, SACK1A, KNTC1, FSAF1, UBE2S

Column: pcbi.1005633.s010.xlsx-Table_S8-Unnamed_535
Caption: stage IIIB LUAD in TCGA (Table 1), with 10 sDNBs identified by our method (**S8 Table**)  The genes of sDNB of every sample in stage IIIB for LUAD.(XLSX)  Click here for additional data file
Genes (9): BAG1, CHD1L, TMPRSS15, MRPS17, MROH6, BIRC3, RAET1L, RUNX2, MT1H

Column: pcbi.1005633.s010.xlsx-Table_S8-Unnamed_536
Caption: stage IIIB LUAD in TCGA (Table 1), with 10 sDNBs identified by our method (**S8 Table**)  The genes of sDNB of every sample in stage IIIB for LUAD.(XLSX)  Click here for additional data file
Genes (9): KNTC1, FBXO32, INTS2, SDCBP2, SPAG4, B3GNT9, PRKDC, RBMX, IRX6

Column: pcbi.1005633.s010.xlsx-Table_S8-Unnamed_537
Caption: stage IIIB LUAD in TCGA (Table 1), with 10 sDNBs identified by our method (**S8 Table**)  The genes of sDNB of every sample in stage IIIB for LUAD.(XLSX)  Click here for additional data file
Genes (10): PAQR8, SACK1A, SLC16A3, MUC5B, BYSL, CNKSR3, C1QL1, BUB1, THAP4, MUC13

Column: pcbi.1005633.s010.xlsx-Table_S8-Unnamed_538
Caption: stage IIIB LUAD in TCGA (Table 1), with 10 sDNBs identified by our method (**S8 Table**)  The genes of sDNB of every sample in stage IIIB for LUAD.(XLSX)  Click here for additional data file
Genes (9): TRIM68, ETV4, METTL13, GABRA5, COL5A2, MXD3, IBTK, ADAM12, NUP155

Column: pcbi.1005633.s010.xlsx-Table_S8-Unnamed_539
Caption: stage IIIB LUAD in TCGA (Table 1), with 10 sDNBs identified by our method (**S8 Table**)  The genes of sDNB of every sample in stage IIIB for LUAD.(XLSX)  Click here for additional data file
Genes (9): BHMT2, NOL3, CDK2AP1, CCNJL, PPIAL4G, ASAH2B, NCAPD3, SOX14, MAP1B

Column: pcbi.1005633.s010.xlsx-Table_S8-Unnamed_540
Caption: stage IIIB LUAD in TCGA (Table 1), with 10 sDNBs identified by our method (**S8 Table**)  The genes of sDNB of every sample in stage IIIB for LUAD.(XLSX)  Click here for additional data file
Genes (9): TRIM9, SAAL1, TMT1B, NPBWR1, NEK8, GTPBP2, TPI1, SLC26A5, CGA

Column: pcbi.1005633.s010.xlsx-Table_S8-Unnamed_541
Caption: stage IIIB LUAD in TCGA (Table 1), with 10 sDNBs identified by our method (**S8 Table**)  The genes of sDNB of every sample in stage IIIB for LUAD.(XLSX)  Click here for additional data file
Genes (10): DLL3, TGM7, SDHA, TRIM27, MYEF2, KDM4E, RAD54L, PRSS22, SERPINB5, CNIH3

Column: pcbi.1005633.s010.xlsx-Table_S8-Unnamed_542
Caption: stage IIIB LUAD in TCGA (Table 1), with 10 sDNBs identified by our method (**S8 Table**)  The genes of sDNB of every sample in stage IIIB for LUAD.(XLSX)  Click here for additional data file
Genes (9): DNM1L, WDR3, UBE2T, DHFR, TENT5D, SBK1, RBL1, ETNPPL, HNRNPAB

Column: pcbi.1005633.s010.xlsx-Table_S8-Unnamed_543
Caption: stage IIIB LUAD in TCGA (Table 1), with 10 sDNBs identified by our method (**S8 Table**)  The genes of sDNB of every sample in stage IIIB for LUAD.(XLSX)  Click here for additional data file
Genes (9): H3C4, SLC38A9, ZMYM2, INTS8, XXYLT1, MEPCE, ZNF138, ANPEP, RCOR3

Column: pcbi.1005633.s010.xlsx-Table_S8-Unnamed_544
Caption: stage IIIB LUAD in TCGA (Table 1), with 10 sDNBs identified by our method (**S8 Table**)  The genes of sDNB of every sample in stage IIIB for LUAD.(XLSX)  Click here for additional data file
Genes (10): KDELR2, MMP14, CCT3, ENTPD8, H3C10, CABP4, CDCP1, LRP3, GATAD1, PYCR1

Column: pcbi.1005633.s010.xlsx-Table_S8-Unnamed_545
Caption: stage IIIB LUAD in TCGA (Table 1), with 10 sDNBs identified by our method (**S8 Table**)  The genes of sDNB of every sample in stage IIIB for LUAD.(XLSX)  Click here for additional data file
Genes (10): GCKR, ADAM11, CYREN, CSTL1, NRK, HAL, NXPE4, REG4, POLR3C, KCNK1

Column: pcbi.1005633.s010.xlsx-Table_S8-Unnamed_546
Caption: stage IIIB LUAD in TCGA (Table 1), with 10 sDNBs identified by our method (**S8 Table**)  The genes of sDNB of every sample in stage IIIB for LUAD.(XLSX)  Click here for additional data file
Genes (9): SEZ6L2, TLCD3B, CTHRC1, ZNF322, CCT3, ALKBH4, CEBPG, UBE2Q1, KRT81

Column: pcbi.1005633.s010.xlsx-Table_S8-Unnamed_547
Caption: stage IIIB LUAD in TCGA (Table 1), with 10 sDNBs identified by our method (**S8 Table**)  The genes of sDNB of every sample in stage IIIB for LUAD.(XLSX)  Click here for additional data file
Genes (9): TUBG1, PLAAT1, DEPDC1, PTPRH, SLC5A5, ONECUT2, HTRA4, PRAME, C11orf86

Column: pcbi.1005633.s010.xlsx-Table_S8-Unnamed_548
Caption: stage IIIB LUAD in TCGA (Table 1), with 10 sDNBs identified by our method (**S8 Table**)  The genes of sDNB of every sample in stage IIIB for LUAD.(XLSX)  Click here for additional data file
Genes (10): HGS, EIF4G2, S100P, FKBP10, SINHCAF, METTL21A, TMEM63C, EGLN3, KIF4A, SETD6

Column: pcbi.1005633.s010.xlsx-Table_S8-Unnamed_549
Caption: stage IIIB LUAD in TCGA (Table 1), with 10 sDNBs identified by our method (**S8 Table**)  The genes of sDNB of every sample in stage IIIB for LUAD.(XLSX)  Click here for additional data file
Genes (10): EPRS1, FBXL6, EEF2, MSH2, C12orf56, CKAP2L, RACGAP1, COL11A1, CYP2D6, TOMM6

Column: pcbi.1005633.s010.xlsx-Table_S8-Unnamed_550
Caption: stage IIIB LUAD in TCGA (Table 1), with 10 sDNBs identified by our method (**S8 Table**)  The genes of sDNB of every sample in stage IIIB for LUAD.(XLSX)  Click here for additional data file
Genes (8): ZNF567, HS6ST3, SLC52A2, INTS13, SPATA32, MAGEA6, SLC6A1, RAB25

Column: pcbi.1005633.s010.xlsx-Table_S8-Unnamed_551
Caption: stage IIIB LUAD in TCGA (Table 1), with 10 sDNBs identified by our method (**S8 Table**)  The genes of sDNB of every sample in stage IIIB for LUAD.(XLSX)  Click here for additional data file
Genes (9): MTREX, DDX53, XRCC2, VWDE, NUP155, ZNF394, PDZD7, GRM6, DUS1L
